Source: Rummagene, which extracts columns of genes from supplementary tables. Genes are given as human symbols even where the study used another organism, and not in the table's order.

Genes (8): EP300, RNF5, BCL11A, HMGB1, ZIC2, SALL4, PCLAF, HNF1B
Column: fmolb-10-1276612.nxml--Interactor
Caption: The roles of RBBP4/7 in cancer metabolism are summarized in **Table 1**  RBBP4/7 in cancer metabolismRNF5lncRNABCL11ABCRA1circRNAp300Li et al. (2023b)TRIM24/28PAFHMGB1HNF1BZIC2SALL4

Paper: PMC10679446
